Paper: PMC11840609
Source: Rummagene, which extracts columns of genes from supplementary tables. Genes are given as human symbols even where the study used another organism, and not in the table's order.

Column: ao4c11555.nxml-Table_7-site
Genes (5): CD82 BBS9 MIEN1 C6 C2
